Paper: PMC12298095
Source: Rummagene, which extracts columns of genes from supplementary tables. Genes are given as human symbols even where the study used another organism, and not in the table's order.

Column: molecules-30-02943.nxml-Table_3-Gene
Genes (5): GAPDH MAPK1 MAPK3 MAPK7 MAPK8
